Paper: PMC11456588
Source: Rummagene, which extracts columns of genes from supplementary tables. Genes are given as human symbols even where the study used another organism, and not in the table's order.

Column: 41467_2024_52866_MOESM5_ESM.xlsx-Sheet1-Unnamed_1
Genes (73): ALDH1A3, CCND1, CD44, CDKN1A, CDKN1C, CDKN2A, CDKN2B, CDKN2D, CITED2, CLTB, COL1A2, CREG1, CXCL14, CYP1B1, EIF2S2, ESM1, F3, FILIP1L, FN1, GSN, GUK1, HBS1L, HPS5, HSPA2, HTATIP2, IFI16, IGFBP1, IGFBP2, IGFBP3, IGFBP4, IGFBP5, IGFBP6, IGFBP7, IGSF3, ING1, IRF5, IRF7, ISG15, MAP1LC3B, MAP2K3, MDM2, MMP1, NDN, NME2, NRG1, OPTN, PEA15, RAB13, RAB31, RAB5B, RABGGTA, RAC1, RBL2, RGL2, RHOB, RRAS, S100A11, SERPINB2, SERPINE1, SMPD1, SMURF2, SOD1, SPARC, STAT1, TES, TFAP2A, TGFB1I1, THBS1, TNFAIP2, TNFAIP3, TP53, TSPYL5, VIM

Column: 41467_2024_52866_MOESM5_ESM.xlsx-Sheet1-Unnamed_2
Genes (31): ACADVL, ADPGK, ATOSB, B4GALT7, BCL2L2, CCND1, CHMP5, DDA1, DGKA, DYNLT3, GBE1, KLC1, MT-CYB, NOL3, P4HA2, PDLIM4, PLK3, PLXNA3, POFUT2, RAI14, SCOC, SLC10A3, SLC16A3, SUSD6, TAF13, TMEM87B, TOLLIP, TSPAN13, UFM1, ZBTB7A, ZNHIT1

Column: 41467_2024_52866_MOESM5_ESM.xlsx-Sheet1-Unnamed_3
Genes (57): ADCY7, APC, AR, AXIN2, BCL9, BTRC, CAMK4, CBY1, CCN1, CCND1, CCND2, CDKN2A, CDX1, CHD8, CTBP1, CTNNB1, CTNNBIP1, CUL1, CXCL8, DKK1, DVL3, EP300, HBP1, HDAC1, ID2, IGF2BP1, INCENP, JUN, KLF4, MDFIC, MED12, MITF, MMP2, MMP9, MYC, NCOA2, PITX2, RUVBL2, SALL4, SFN, SKP1, SMARCA4, SNAI2, TBL1X, TBL1XR1, TCF4, TCF7, TCF7L1, TCF7L2, TLE1, TLE2, TLE4, TLE5, TNIK, TRRAP, VCAN, XPO1

Column: 41467_2024_52866_MOESM5_ESM.xlsx-Sheet1-Unnamed_4
Genes (18): ATF3, BAX, BMP2, CD81, CDH13, CDKN1A, H1-2, HINT1, IER3, KLF4, NDRG1, PDGFA, PHLDA3, RPS27L, S100A10, SAT1, TM4SF1, UPP1

Column: 41467_2024_52866_MOESM5_ESM.xlsx-Sheet1-Unnamed_5
Genes (6): BMP2, CTNNB1, ID1, PMEPA1, RHOA, SERPINE1

Column: 41467_2024_52866_MOESM5_ESM.xlsx-Sheet1-Unnamed_6
Genes (9): BST2, CALCRL, CD55, EMP3, IFITM1, LY6E, NFKBIA, PLAUR, TNFRSF9

Column: 41467_2024_52866_MOESM5_ESM.xlsx-Sheet1-Unnamed_7
Genes (17): CALD1, CAPG, COL4A1, COL4A2, EMP3, FSTL1, IGFBP3, ITGB1, LGALS1, PLAUR, PMEPA1, SAT1, SERPINE1, TIMP3, TNFRSF12A, VEGFC, VIM

Column: 41467_2024_52866_MOESM5_ESM.xlsx-Sheet1-Unnamed_8
Genes (18): ALDH1A1, AQP1, CDO1, DCN, DDIT3, DHRS7, GADD45A, GBE1, HSD17B11, IL11RA, LXN, MT1F, NGEF, NR1D2, PDGFRA, PMP22, PRRX2, TIMP3

Column: 41467_2024_52866_MOESM5_ESM.xlsx-Sheet1-Unnamed_10
Genes (53): ADAM10, ADAM12, APH1A, APH1B, CBL, CCND1, CDKN1A, CTBP1, CUL1, DLL1, DLL3, DLL4, DNER, DNM1, ENO1, EP300, EPS15, FBXW7, FURIN, GATA3, HDAC1, ITCH, JAG1, JAG2, KDM1A, LNX1, MAML1, MAML2, MARK2, MFAP2, MFAP5, MIB1, MYC, MYCBP, NCOR1, NCOR2, NCSTN, NEURL1, NOTCH1, NOTCH2, NOTCH3, NOTCH4, NUMB, PSEN1, PSENEN, PTCRA, RAB11A, RBBP8, RBPJ, SKP1, SKP2, SPEN, YY1

Column: 41467_2024_52866_MOESM5_ESM.xlsx-Sheet1-Unnamed_11
Genes (58): ADAM17, AKT1, APH1A, APH1B, CCND1, CDKN1A, CIRSR, CUL1, DLL1, DLL3, DLL4, EP300, FBXW7, FHL1, GATA3, GSK3B, HDAC1, HDAC2, HES1, HES6, HEY1, HEY2, HIF1A, ITCH, JAG1, JAG2, JAK2, LCK, MAML1, MAML2, MAML3, MAPT, MYC, NCOR1, NCOR2, NCSTN, NFKB1, NOTCH1, NOTCH2, NOTCH3, NOTCH4, NUMB, NUMBL, PIK3R1, PIK3R2, PSEN1, PSEN2, PSENEN, PTCRA, RBPJ, RING1, SAP30, SKP1, SNW1, SPEN, SRC, STAT3, TLE1

Column: 41467_2024_52866_MOESM6_ESM.xlsx-Top_marker_genes_per_cluster-gene
Genes (132): ABHD17C, ACE, ACKR4, ACP5, ACTB, ACTR3, ADI1, ADIRF, AHI1, AKR1B1, ALDH1A1, ALDH2, ANKRD50, ANXA1, ARHGAP21, CALM2, CAPN2, CCDC68, CCDC69, CCL14, CCM2, CCN1, CCN2, CCN3, CD109, CD164, CD47, CLIC4, CNKSR3, COLEC12, CYTL1, DCN, DNAJB4, DSEL, DST, EFEMP1, EFNB2, EMP3, FABP5, FBLIM1, FTH1, G6PD, GABBR2, GNG5, GOSR2, GSN, GSTP1, HHIP, HLA-B, HMOX1, IFI27, IL32, IL33, IL33R, ITGB4, JUP, KCTD12, KLF2, KLF6, LAMB3, LAMC2, LIPG, LTBP3, MEF2A, MEF2C, MGAT4A, MGP, MT-ND1, MT-ND2, MT1E, MT2A, MYL12B, NDUFB1, NES, NHERF2, NNMT, NPTX1, NR2F1, NSA2, NT5DC2, NUDT4, PAIP1, PGAM1, PI16, PLEKHA1, PLVAP, PODXL, PRCP, PRKCA, PRSS23, PTPRD, RAB32, RACK1, RGS2, RGS5, RHOJ, RPL10A, RPL12, RPL21, RPL37A, RPL38, RPL39, RPL41, RPS10, RPS17, RPS21, RPS25, RPS27, RPS29, RPS8, S100A6, SAT1, SERPINE2, SH3BGRL3, SLC20A1, SOX18, SOX4, SPAG9, SPOCK1, SPTBN1, SRP14, STC1, STMN1, TCIM, TGFBI, TGM2, THBD, THBS1, TMEM258, TMSB4X, TRNP1, UQCRB

Column: 41467_2024_52866_MOESM7_ESM.xlsx-fig_4h-Unnamed_1
Genes (174): ABI3BP, ACAN, AEBP1, AGRN, BCAN, BGLAP, BGN, BMPER, CCN1, CCN2, CCN3, CCN4, CCN5, CDCP2, CHADL, COCH, COL11A2, COL12A1, COL13A1, COL14A1, COL16A1, COL17A1, COL18A1, COL1A1, COL1A2, COL21A1, COL25A1, COL27A1, COL3A1, COL4A1, COL4A2, COL4A5, COL4A6, COL5A1, COL5A2, COL5A3, COL6A1, COL6A2, COL6A3, COL6A6, COL7A1, COL8A1, COL8A2, COL9A2, COL9A3, COLQ, CRELD1, CRELD2, CRIM1, CRISPLD1, CRISPLD2, CTHRC1, DCN, DMBT1, ECM1, ECM2, EDIL3, EFEMP1, EFEMP2, EGFLAM, ELN, EMID1, EMILIN1, EMILIN2, ESM1, EYS, FBLN1, FBLN2, FBLN5, FBLN7, FBN1, FBN2, FGL2, FMOD, FN1, FRAS1, GAS6, HAPLN1, HAPLN3, HMCN1, HSPG2, IGFBP1, IGFBP2, IGFBP3, IGFBP4, IGFBP5, IGFBP6, IGFBP7, IMPG2, INTS14, INTS6L, KCP, LAMA2, LAMA3, LAMA4, LAMA5, LAMB1, LAMB2, LAMB3, LAMB4, LAMC1, LAMC2, LGI4, LRG1, LTBP1, LTBP2, LTBP3, LTBP4, LUM, MATN2, MATN3, MATN4, MFAP1, MFAP2, MFAP3, MFAP5, MFGE8, MGP, MMRN1, MMRN2, NID1, NID2, NPNT, NTN1, NTN4, NTN5, NTNG2, OGN, OIT3, PAPLN, PCOLCE, PCOLCE2, PODN, PODNL1, POMZP3, POSTN, PRELP, PRG2, PXDN, RELN, RSPO2, RSPO3, SBSPON, SLIT2, SLIT3, SMOC1, SNED1, SPARC, SPOCK1, SPOCK2, SPOCK3, SPON1, SPON2, SRGN, SRPX, SRPX2, TECTA, TGFBI, THBS1, THBS3, THSD4, TINAGL1, TNXB, TSKU, VCAN, VIT, VWA1, VWA3A, VWA5A, VWA7, VWCE, VWDE, VWF, ZP3

Column: 41467_2024_52866_MOESM7_ESM.xlsx-fig_4h-Unnamed_2
Genes (136): A2M, A2ML1, ADAM10, ADAM11, ADAM12, ADAM15, ADAM17, ADAM19, ADAM20, ADAM22, ADAM23, ADAM28, ADAM32, ADAM8, ADAM9, ADAMTS1, ADAMTS10, ADAMTS12, ADAMTS13, ADAMTS18, ADAMTS3, ADAMTS4, ADAMTS5, ADAMTS6, ADAMTS7, ADAMTS9, ADAMTSL1, ADAMTSL3, ADAMTSL4, BMP1, C17orf58, CD109, CPAMD8, CST1, CST3, CST6, CSTB, CTSA, CTSB, CTSC, CTSD, CTSF, CTSH, CTSK, CTSL, CTSO, CTSS, CTSV, CTSW, CTSZ, EGLN1, EGLN2, EGLN3, F12, FAM20A, FAM20B, FAM20C, HMSD, HPSE, HTRA1, HTRA3, HYAL1, HYAL2, HYAL3, ITIH3, ITIH4, ITIH5, KAZALD1, LOX, LOXL1, LOXL2, LOXL3, LOXL4, MMP1, MMP10, MMP11, MMP13, MMP14, MMP15, MMP16, MMP17, MMP19, MMP2, MMP21, MMP23B, MMP24, MMP25, MMP28, MMP3, MMP9, NGLY1, OGFOD1, OGFOD2, P3H1, P3H2, P3H3, P4HA1, P4HA2, P4HA3, P4HTM, PAPPA, PCSK5, PCSK6, PI3, PLAT, PLAU, PLOD1, PLOD2, PLOD3, PRSS2, PRSS3, PZP, SERPINA5, SERPINB1, SERPINB2, SERPINB6, SERPINB8, SERPINB9, SERPIND1, SERPINE1, SERPINE2, SERPINF1, SERPINF2, SERPINH1, SERPINI1, SULF1, SULF2, TGM1, TGM2, TGM4, TIMP1, TIMP2, TIMP3, TIMP4, TLL1, TLL2

Column: 41467_2024_52866_MOESM7_ESM.xlsx-fig_4h-Unnamed_3
Genes (172): ACTB, ACTG1, ACTN1, ACTN2, ACTN3, ACTN4, AKT1, AKT2, AKT3, ARHGAP35, ARHGAP5, BAD, BCAR1, BCL2, BIRC2, BIRC3, BRAF, CAPN2, CAV1, CAV2, CCND1, CCND2, CCND3, CDC42, COL11A2, COL1A1, COL1A2, COL3A1, COL4A1, COL4A2, COL4A6, COL5A1, COL5A2, COL5A3, COL6A1, COL6A2, COL6A3, COL6A6, CRK, CRKL, CTNNB1, DIAPH1, DOCK1, EGFR, ELK1, ERBB2, FLNA, FLNB, FLNC, FLT1, FLT4, FN1, FYN, GRB2, GSK3B, HGF, HRAS, IGF1, IGF1R, ILK, ITGA1, ITGA10, ITGA11, ITGA2, ITGA2B, ITGA3, ITGA4, ITGA5, ITGA6, ITGA7, ITGA8, ITGA9, ITGAV, ITGB1, ITGB3, ITGB4, ITGB5, ITGB8, JUN, KDR, LAMA2, LAMA3, LAMA4, LAMA5, LAMB1, LAMB2, LAMB3, LAMB4, LAMC1, LAMC2, MAP2K1, MAPK1, MAPK10, MAPK3, MAPK8, MAPK9, MET, MYL11, MYL12A, MYL12B, MYL2, MYL5, MYL9, MYLK, MYLK2, MYLK3, PAK1, PAK2, PAK3, PAK4, PARVA, PARVB, PARVG, PDGFA, PDGFB, PDGFC, PDGFD, PDGFRA, PDGFRB, PDPK1, PGF, PIK3CA, PIK3CB, PIK3CD, PIK3CG, PIK3R1, PIK3R2, PIK3R3, PIP5K1C, PPP1CA, PPP1CB, PPP1CC, PPP1R12A, PRKCA, PRKCG, PTEN, PTK2, PXN, RAC1, RAC2, RAC3, RAF1, RAP1A, RAP1B, RAPGEF1, RELN, RHOA, ROCK1, ROCK2, SHC1, SHC2, SHC3, SHC4, SOS1, SOS2, SRC, THBS1, THBS3, TLN1, TLN2, TNXB, VASP, VAV2, VAV3, VCL, VEGFA, VEGFB, VEGFC, VEGFD, VWF, XIAP, ZYX

Column: 41467_2024_52866_MOESM7_ESM.xlsx-fig_4h-Unnamed_4
Genes (88): ALCAM, CADM1, CADM3, CD22, CD226, CD274, CD276, CD34, CD40, CD58, CD99, CDH15, CDH2, CDH4, CDH5, CLDN1, CLDN10, CLDN11, CLDN14, CLDN15, CLDN16, CLDN20, CLDN23, CLDN3, CLDN4, CLDN5, CLDN7, CNTN2, CNTNAP1, ESAM, F11R, GLG1, HLA-A, HLA-B, HLA-C, HLA-DMA, HLA-DMB, HLA-DOB, HLA-DPA1, HLA-DPB1, HLA-DRB1, HLA-E, HLA-F, HLA-G, ICAM1, ICAM2, ICAM3, ICOSLG, ITGA4, ITGA6, ITGA8, ITGA9, ITGAV, ITGB1, ITGB2, ITGB8, JAM2, JAM3, L1CAM, MADCAM1, MPZ, MPZL1, NCAM2, NECTIN1, NECTIN2, NECTIN3, NEGR1, NFASC, NLGN1, NLGN2, NLGN3, NRCAM, NRXN3, OCLN, PDCD1LG2, PECAM1, PTPRF, PTPRM, PVR, SDC1, SDC2, SDC3, SDC4, SELE, SELL, SELP, SELPLG, SPN

Column: 41467_2024_52866_MOESM7_ESM.xlsx-fig_4j-PROLIFERATION
Genes (10): BIRC5, CCNB2, CENPA, CKS2, MKI67, MXD3, PLK1, TOP2A, UBE2C, UBE2S

Column: 41467_2024_52866_MOESM7_ESM.xlsx-fig_4j-DNA_REPLICATION
Genes (16): DNA2, PCNA, POLA1, POLD1, POLD2, PRIM1, RFC1, RFC2, RFC3, RFC4, RFC5, RNASEH1, RPA2, TOP1, TOP2A, TOP2B
